Paper: PMC2695662
Source: Rummagene, which extracts columns of genes from supplementary tables. Genes are given as human symbols even where the study used another organism, and not in the table's order.

Column: v1.xml-Table_1-Nearby_gene
Genes (8): FTO, GNPDA2, KCTD15, MC4R, MTCH2, NEGR1, SH2B1, TMEM18
